Source: Rummagene, which extracts columns of genes from supplementary tables. Genes are given as human symbols even where the study used another organism, and not in the table's order.

Genes (6): GAPDH, NPR1, NPR3, PPARGC1A, PPIB, UCP1
Column: OBY-24-820-s001.docx-0-Gene_symbol
Caption: Supporting Information  Click here for additional data file

Paper: PMC5067565
